Paper: PMC12432637
Source: Rummagene, which extracts columns of genes from supplementary tables. Genes are given as human symbols even where the study used another organism, and not in the table's order.

Column: jamanetwopen-e2531373.nxml-Table_2-Alteration
Genes (18): KRAS AKT1 MET APC EGFR SMAD4 BRAF ATM BRCA2 NF1 ERBB2 PIK3CA NTRK1 ARID1A NRAS TP53 CDKN2A BRCA1

Column: jamanetwopen-e2531373.nxml-Table_3-Alteration
Genes (9): ARID1A KRAS TP53 IDH1 FGFR2 BRCA2 BRCA1 IDH2 PIK3CA
